Paper: PMC7376217 (part 2 of 2)
Source: Rummagene, which extracts columns of genes from supplementary tables. Genes are given as human symbols even where the study used another organism, and not in the table's order.

Column: 41598_2020_68934_MOESM1_ESM.xlsx-ProviralGeneHitsByPaper-Unnamed_2
Caption: the respective studies was less than would be expected by random chance (see Supplemental **S1**)  Supplementary information S1
Genes (216): DGKD, FBXW2, TBC1D10B, DLX2, CYLD, NLRP14, LPIN1, TFAP2C, CLEC2B, CHAC1, CFLAR, RFTN1, DUSP5, STK38, TRIM25, USP46, TRIM26, IL24, BUB3, PSMB9, ZNF512B, CACNA1A, TCF20, ATF2, IRF1, WDFY3, NFKBIE, MAPK13, ZMAT4, EPHA4, SVIL, MTHFD2, ZMIZ1, RPS6KA4, ACSL4, CLIC4, TGFBR1, IRF8, NFKBIA, COPZ2, KRAS, LYSET, RPL13A, PTPRU, IRF6, JUNB, TLK1, MAGEA11, MEAK7, SUPT6H, HMGA2, PIK3C2A, AMHR2, TRIM27, TTI1, IL38, ARMCX5, HECTD3, TMEM186, ADGRG1, ELK1, NLRP10, POLD3, PCYOX1, LMNA, LSR, CCNL1, NR4A1, ITPKB, RPS6KA5, GMEB1, PHF20, TAB1, EIF2AK3, DAAM1, TFAP2A, FASN, IFNGR2, BHLHE40, RIOK3, SNUPN, LIN37, ICE1, IVNS1ABP, ICAM1, TBCD, CXCL9, SHLD2, PIK3R3, CCL3, IL31RA, POLR3B, EP300, IFIT5, TNFRSF10D, CSNK1A1, RXRG, PLA2G2F, PCF11, PTPN11, MTSS1, XBP1, WDR37, PHF3, ATF4, CAMK2G, NXF1, COPA, PELI1, HLA-A, NFE2L1, PIK3R2, SDC4, AHNAK2, GATD3, OAS1, TRIM22, CYP2J2, IFIT2, CISH, ING1, HLA-G, TAOK3, NFKB1, CYTH2, ZNF217, ACTN2, ING3, ADCY7, RASGRP2, RNASE4, TNFRSF6B, PRAF2, ZCCHC8, ZIC1, LAMA5, SYNJ1, SHC1, HEATR1, PCK2, SYK, SAV1, ADAMTS1, IRAK1, TCEAL1, PDGFA, SPRY1, SCPEP1, PLCD3, UMPS, SORL1, PRKCA, MAPK11, PGD, RNASEL, TLR10, WASF3, ULBP1, GPD2, TNFAIP8, WNT5A, NBN, MFAP1, CPSF4, RAB40B, CALCOCO2, IL33, CUTC, RPL31, MAP2K3, IRF2, CSF2, IGFBP6, RNF103, APOA5, RBBP6, ZFYVE26, WASF1, MICAL2, RBCK1, FGFR2, GOLGA3, COL1A1, NOCT, SMAD7, OSMR, CLU, LZTS2, ACP2, KBTBD4, ZKSCAN1, INCA1, PIK3CD, TNIP3, FKBP5, RUBCN, NF1, FADS2, STARD5, KLF6, NFIL3, NEU1, UBC, KIF2C, EIF2S2, OASL, SLC1A3, ALG6, GRB2, RTP4, LEPR, ADAM8, RAPGEF2, IL15RA, LGALS3BP, RSRC2

Column: 41598_2020_68934_MOESM1_ESM.xlsx-ProviralGeneHitsByPaper-Unnamed_4
Caption: the respective studies was less than would be expected by random chance (see Supplemental **S1**)  Supplementary information S1
Genes (165): MATN3, CLK1, RPL35, CD48, SON, MYC, TRIM60, CXCR6, FAU, GRIN2C, POLR2L, DHRS2, CYP2U1, RNF150, ATP6AP2, AP2M1, DMAP1, CRYAA, IL17RA, UBAC2, PLAU, COPB1, NEK9, COPA, EIF3C, EIF3A, TRMT61A, SUPT6H, POLR2H, KPNB1, SF3B6, STAB1, LONP1, IL1A, NAA10, SULF2, RBM42, RUNX1, RFFL, PLK3, TAMM41, SMU1, DCLK2, KCNJ12, RACGAP1, GCLC, KATNB1, KIF11, NEK8, CD58, ATP6V1B2, SELPLG, EPHB6, PLPPR4, PCDH18, HPGD, IRF2, APBB1IP, SNW1, B2M, PLD2, PPP1R14D, TXNL4A, MED6, BARHL2, RPS16, ITLN1, PRSS27, SNX9, TRIM21, LHX3, XPNPEP1, WNT9A, ATP6V1A, GNRH2, FCHO2, LARP1, NXF1, CDKN1B, CNNM1, MAP3K7CL, TNFRSF18, DTX3, TRERF1, AHCYL1, H2BC15, ATP6V0D1, CD81, SFTPB, NTHL1, RPS5, HSPD1, CYP17A1, RPS27A, ATP6V0C, PSENEN, ATP2C1, XPO1, CCNB3, TCF3, PRPS1, SAFB, CRAMP1, LINGO1, SNRPF, SIGMAR1, VNN2, RPS10, ATP6AP1, TFE3, SF3A1, BAIAP3, FBXW10, SNX6, NUP205, XAB2, PTPRN, CEL, MYOD1, JUN, ENGASE, MAN2B1, PIN1, EIF3G, COPG1, TSPOAP1, DLG2, PSMA1, EIF4A3, TBL3, RETN, PIK3R5, SRRM2, HARBI1, DBT, ATCAY, ZBTB2, SNRNP70, RAB6B, PSMD14, AKTIP, TRIM14, PHF2, HSF4, CLSTN3, ARTN, TNK2, CLIC4, PSMD2, ATP1A2, SLC22A6, WDR83, SF3B1, GPR146, OPN1SW, PRPF8, RPS14, CHST5, NUP98, COPB2, EEF1A1, TSSK6, ISG15, KANSL1, FERMT3

Column: 41598_2020_68934_MOESM1_ESM.xlsx-ProviralGeneHitsByPaper-Unnamed_6
Caption: the respective studies was less than would be expected by random chance (see Supplemental **S1**)  Supplementary information S1
Genes (1387): LOC441239, DGKD, CSNK1A1, SRP54, SAFB2, NCKAP1L, ETHE1, PSMD2, KSR2, THRSP, UNG, LMNA, PSMC6, TSSK6, SAMD3, NUTF2, MTSS1, PAK3, FLT3, FBXW10, GAS2, MID1IP1, MAGEA11, ABHD16B, TLK1, FXYD6, OR4M2, ULBP1, GLIS3, NDUFA10, LHX3, MROH2A, TRIM13, IRF1, CHAF1A, TFAP2C, PGAP1, SF3B1, FGFR1, PABPC5, PTPRU, KIF19, TUBB, YPEL2, TFPI2, UMPS, LY6G6C, RRP1B, PRKAG2, SIKE1, LGALS3BP, TNK2, NTSR2, CTBP1, PRPS1, TRIM25, CLEC10A, LINGO1, SLC2A2, CAMK1, CAPZB, NFKBIA, LPO, ILF3, CLN5, DARS1, BYSL, DSC3, NUP107, RAB40B, ITLN1, AGER, NTRK1, GBF1, ATP6V0A1, MRPL12, E2F7, GRK6, CNTN3, PRKCB, TXNDC5, IGSF1, BPTF, F13A1, ENGASE, USP16, SUMO4, POLR2A, NR4A1, NAGPA, EIF2AK2, MT-ATP8, MMD, ARRDC3, EIF3C, PLOD3, BAIAP3, NBAS, MINK1, IRF8, WDR18, NUP214, APOA5, CCNL1, YWHAE, DYNC1I1, POLE2, PLK1, NFKB1, WASF1, LPIN1, BAD, CAPN6, HNRNPM, OR2M2, HAGH, CAMK2G, FURIN, SYNGAP1, ATP6AP2, ZNF862, SF3A1, RSRC2, HSPA2, FASN, RBM33, STK39, TBATA, ACVR2A, TMEM164, PRKCI, FLT4, USP15, INO80C, USE1, RAB6B, CD58, CDK20, PLPPR4, NSUN2, GAPDH, PHF20, FAM135A, IRAK3, TRAPPC9, OPN1SW, ADAMTSL4, SFTPB, NFKBIE, DDX55, GIGYF2, CHRNE, PKD1, PIEZO1, BUD31, PCDH12, AMHR2, SAFB, ECD, HSPB1, ZCCHC14, ACTR8, IFITM1, CLK1, GOPC, PCK2, NCLN, LSR, ING1, CIRBP, DHCR7, CAPNS1, CBX3, JAK1, KRT6B, PRSS27, NCAPG, PSME2, LARP1, CRAMP1, KIAA1549L, SNRPC, SLC1A7, CYC1, CAVIN1, ARMCX5, BASP1, MAGT1, RABGAP1, AQR, IGFBP6, ZMAT4, GPR62, ADSL, CMTM1, PSMD11, AQP4, RPS2, ATP5PB, RPS6KA2, RBM10, BMPR1B, POLR2J2, RPL3, NOS3, CNNM1, RPL17, ZNF132, ROGDI, PIK3C3, COPG1, ZFP2, CDC42BPB, PSMA4, CABS1, CYP2U1, ITM2B, S100A1, XPNPEP1, TP63, FZD6, FMO2, IFIT2, SSRP1, FPR1, SIN3B, MTOR, IKBKE, H2BC15, APP, USP9X, IFNGR2, NLRP14, GAK, KLF6, PSMC4, ALG6, LGALS3, NTHL1, XIAP, ATP6V1A, SRSF8, ARID1B, SVIL, PTPMT1, IL10, HRK, SCN8A, GSK3A, CNOT3, PSMD13, TRIM49, CLOCK, ESAM, NDUFB8, ATF2, SHROOM3, OR10H4, HPX, OXSR1, HSP90AA1, PALM2AKAP2, TAF15, OR2W1, PLCH2, ARHGEF28, MTHFD2, BHLHE40, UBR4, CCDC178, PKMYT1, MDM2, CLEC2B, AGK, SNRNP200, CPLANE2, GC, PRRT1, PHB2, RARS2, ATP6V0C, ARAF, FUOM, PDIA3, MEAK7, ITPR3, PRPF40A, ZNF436, DMAP1, SNW1, XCR1, SYK, CDKN1A, SNRPA1, HSP90AB1, EP300, DR1, PSME1, TMEM213, RAB29, SNX6, SF3B2, EIF3B, EMP1, DCLK2, PSMC1, CCN1, CPLX1, ROCK1, PDIK1L, PDGFA, SMPD4, INF2, CCNJL, RPS6KA4, CPSF4, MPG, SLC17A3, CXCL9, GPR3, PPA1, STX10, STK38, SENP1, PIP, PRL, CNTN5, TAP2, NFE2L1, CBLL1, BUB3, CYP17A1, FCHO2, LONP1, MAP3K11, PEX19, COPB2, WEE1, INPP4A, RAB11B, PIP5K1C, SPACA7, TMEM186, CCDC120, TXNL4A, SON, PSENEN, PRR14L, MAP1B, TUBB3, CSRP1, ARTN, CSE1L, NEK9, ATF1, LOXL4, OR51F1, DNMT1, FXR2, AFF2, RTP4, IMMT, MAP3K7CL, TMC6, GRB2, PTS, HTR7, CCT8, HLA-G, MAP2K2, DNHD1, NUP98, COMTD1, YWHAZ, PSMD1, CNTN2, POLE4, VPS16, METAP1, ZNF397, EPHB4, PHF3, TNIP3, RPS15, C4BPA, TARBP1, SARM1, EFTUD2, COPB1, TTN, RBM14, SPRYD4, CISH, LIMS3, WT1, WNT5A, COA3, MUC1, NEK8, AGTRAP, IRF6, CANT1, ZNF473, CRYAA, LMNTD1, SRSF9, SRPK2, KARS1, TLR10, RPS6KA5, CD81, STAC3, FKBP8, ARHGEF10L, MYL12A, EIF3A, TK2, PCYOX1, SNTB2, PRKACA, HAND2, RPL35A, ENTPD8, DSP, PSMD14, GSAP, ATG5, PLAU, ATP2C1, ANGPTL3, RPS14, PHB1, MARK2, GJA3, CDK10, GPS1, ANAPC2, CLK3, PRKCA, FSCN1, SF3B5, ADCK1, ZCCHC8, SLC36A2, KCNJ16, SFPQ, COL2A1, KCND3, WASF3, SYNJ1, SNRPB, AVPI1, SND1, LRRK1, MAP2K5, OSER1, PSMB6, CDKL5, SAPCD2, TRMT61A, INPP5K, RCN1, PCDHGA1, HPGD, TIFA, DHX15, PLA2G2F, TRIM22, CNOT1, HTR2A, ARMC6, MAEA, CACNA1A, NUP160, PPIB, PRPF38A, AHCY, SAP30BP, UBR5, RRAGD, INCA1, ATP6V1B2, MAN2B1, EIF4A2, ADRA1B, RUNX1, EEF1A2, H2AC4, AP2M1, SHC1, NRBP1, POLD3, UBQLN4, ITGAX, DTX2, MAP3K12, TCF7, COPA, EPRS1, MAP1LC3C, YTHDC1, C1QTNF9B, MX1, CIT, HLA-A, NACAD, IL15RA, ACTC1, IL5RA, KLK9, ADGRG1, GMEB1, CHEK1, FADS2, IL9R, MAPK1, RCVRN, PVALEF, MYOCD, LZTR1, RNASEK, NONO, BPIFB1, DCLK1, SLC7A4, KCNJ3, GRK3, CDY2B, ENDOV, AURKA, BRWD3, TPT1, AXL, JUNB, SLU7, AKT1, EIF1AY, ZSCAN16, KNL1, HUNK, COPS7A, SLC6A19, ACVR1B, GPRASP2, HIPK3, PSMD4, EIF4B, PCF11, SNU13, TUBB2A, MRGPRF, ZIC1, HMGA2, MAP4K4, GDF10, POLA1, B3GAT1, N4BP1, XBP1, ATP6V0E2, SNRPA, NCAPD3, CDRT4, CTSG, PSMA1, EGFR, GOLGA3, IFIT5, CHERP, TRIM14, LARP6, MATN3, ADAMTS1, NMBR, RPL36, PLD3, SRD5A1, FOXQ1, ZNF251, MPZL1, TRIM21, PIK3C2A, OASL, ADORA3, DUSP3, ST8SIA1, PRC1, KIFC2, API5, AVPR1B, RPL30, TNFSF12-TNFSF13, EEF1A1, ITGAM, PSMD12, EIF2B1, ANKRD7, DDX3X, TESC, CD48, PPP6C, CYP4V2, CYB5R4, PAICS, HRAS, FBXO44, RACK1, NTSR1, DNM1L, TAB1, SERPINA1, CDH26, GJA8, PTMA, PHF5A, RPL10, XAB2, FBXO15, DRC7, HIPK1, LIMK1, SLC22A6, CRNKL1, CWC22, RAN, SLC16A1, GRIN2C, MTFR1, POLR2L, LCOR, LRRC59, SLC4A7, EVC2, ITGA2, GULP1, DAPK2, ANKK1, IGLL1, PIK3CD, MERTK, TNRC6A, DNAJB11, PTPN13, PTPRJ, CCL3, RPS4X, HSPA9, AP2A2, GRK5, PRKCQ, GPR151, RPL13A, PDLIM3, RNF103, KCTD5, POLR1G, MRPS28, FERMT3, ATP1A2, MRPS31, UBXN10, NUP205, AIG1, JAK2, GDPD5, NOCT, IPO5, RNF24, PRPF31, TRIM24, CFL1, CCDC74B, CACTIN, SNX9, IL33, MED6, PRPH2, C1QL3, CNIH4, VCP, OR4M1, DDX21, BIRC6, VIM, HECTD3, LRRC39, THOC2, CD200R1L, BMP10, TFE3, INMT, SIAH2, MIGA2, GLYATL1, HNRNPK, PCSK7, IL22, WHR1, MSH6, CEL, CRNN, ISG15, BCL3, ROR1, FGFR4, SMOC1, CACNG4, KRTCAP2, PIK3R3, SNRPD3, CHST5, TSC1, XPOT, CFLAR, SMIM8, GPD2, SMARCE1, ETFA, SCN3A, PLEKHG6, CTSD, SH3BP4, APBB1IP, GNRH2, EIF4G3, CYTH2, FMO3, PANK4, UBC, PTPN11, VAPB, FBXW2, RPS28, CLSTN3, AHNAK2, MAML3, PLA1A, KATNB1, CIMIP2A, DMD, PSMC3, PRM1, NPY1R, ATP6V0D1, SLC66A2, JUN, CLINT1, NLRP10, PPAN, NOC4L, LSP1, TRIM28, TCF20, RBBP6, PCGF6, YY2, RPL27A, CFAP74, RACGAP1, LMTK1, ADAM8, UBE2H, SNRPG, RAB5A, DCLRE1B, FCGR2A, KANSL1, DDX3Y, ACTN2, ABI2, HSPD1, TNFRSF18, ST6GALNAC6, IARS1, APC2, GNG8, SMARCD3, IL31RA, NUP43, EOMES, NOSTRIN, TMEM14A, ITPKB, RPL26, KCNJ8, IRF2, HSPA8, GDI2, CETN2, ERN2, POLR3B, SERPINH1, TRIM60, RAB17, ANPEP, TNFAIP8, RFFL, MAD2L1, PDGFRA, MRPS23, LZTS2, PSMB2, GCNA, KRAS, RAD23A, EPHB6, IGF2BP1, ROR2, THOC6, PCDHB12, AHCYL1, DLAT, EPS8L3, KPNB1, CDC42BPA, MICAL2, TOMM40, TCEAL1, TSPOAP1, TCF7L2, RPP14, GJC1, ZNF16, RETN, SEMG1, PIK3R5, COL13A1, CREB1, NFIL3, TTI1, EIF2S1, NEK6, TAOK3, COX7B2, HIPK2, SORL1, DHX8, TICAM2, CLUH, SNRPF, MAPK11, S100A4, DYNC2I2, AMOTL1, IQSEC1, CENPH, DAPK3, HEATR1, FUS, MEX3A, CDK2AP1, CYP2J2, ATP6V1G1, NXF3, TRDMT1, APOBEC3G, HNRNPA2B1, NTRK2, GSK3B, RASGRP2, MAPDA, SUMO2, MRPS18B, SHLD2, EIF3F, EIF3G, CHMP2B, NBN, TPM4, COL1A1, HECTD1, DHRS2, BUB1, RFTN1, RPLP2, MX2, GMPS, NUP85, TET3, GON4L, PTPRN, MLLT11, TPRX1, SGCA, FGFR2, CCL13, RBM42, MRPL49, DUSP29, MCM5, FKBP5, GCAT, RUNDC3A, SCYL3, ZCCHC4, MYH10, ALPK2, G6PC3, VCF2, SDC3, ING3, SGK1, CRHR1, KLHL27, RAB7A, OR52M1, MAN2B2, SELPLG, PUF60, SLC35A1, NRG1, SYNCRIP, SMG1, TFAP2A, SCPEP1, DCLRE1C, ST8SIA3, PLK3, SIPA1, KBTBD4, ZNF224, GCLC, AKAP13, COBL, SPOCK2, PTGER2, AHNAK, PPIF, NACA, STARD5, ZNF530, RBM3, EIF6, CHMP2A, SDC4, CLPTM1, ZNF154, ZSCAN12, EPHB2, PSMB9, RPL34, SLC48A1, SAE1, SPESP1, TGS1, PIN1, RPS29, U2AF2, WNK2, FAM53C, DYRK1B, TCF3, IL17D, OR52A1, SCNN1G, DNAJC9, BACE1, IL36G, MYOD1, RPS10, NF1, USP22, PIK3R4, PUS7, G6PD, SART1, DUSP5, ICMT, UBAC2, CAD, PHC2, P2RY12, SF3B3, ZC3H15, SAMHD1, ABCD1, TOP1MT, PRAF2, IL17RA, NAA10, HSF4, DPPA2, ICE1, NDUFS8, RNASE4, ZNF737, KIF24, CUTC, SAGE1, ARCN1, POMK, DYRK1A, TRA2B, RBCK1, ATP6V0B, RAD54L, FNTB, NPR1, VNN2, TPD52, GCN1, NUP58, CLIC4, NME2, CDK1, DPM3, TNFSF13, NDUFB3, INTS2, BRCA1, NAGK, SULT1C4, B2M, SPRY1, HACE1, NXF1, KCNJ12, FAU, CHAC1, PSMD3, DAAM1, PSMD7, MED29, TAMM41, TXNDC16, RIPK3, CTNNB1, ERCC4, ACP2, MIB1, PTAFR, USP46, EIF3D, BARHL2, ITCH, CSMD3, RAPGEF1, PPP1R12C, MAPK9, ATCAY, RPL18A, LEPR, CFAP20, CSNK1G2, IMPA2, SNRPD2, HSPA1B, PRKCD, RUBCN, ZNF414, NEU1, PCDH18, MLKL, BTC, STAB1, TAS2R40, NEK3, PLEKHH1, PRP4K, KCNK12, ATRN, DTX3, PEX16, RPS9, NUP153, PYY, CCNB3, ZNF549, ABCB10, KRT14, FOLH1, SMU1, NME3, CLTC, KIF2C, ADAMTS2, FPGS, NUP93, MYC, TPI1, COPZ2, STK31, MARK1, GINS2, SLC41A3, LYST, AIMP2, WDFY3, RIOK3, LUC7L, SNUPN, TGFBR1, COPS6, SP100, SYCE2, ADAM2, KCTD17, NFIA, GEMIN4, KHSRP, DSG4, SAMM50, LYSET, TAF4B, TAS2R16, DHX30, RING1, CDK4, RPS5, COQ8A, GSR, HEXIM1, EPHA7, FSHB, RNF19A, ARFGEF2, SPNS3, TBC1D2B, OSMR, NCOA5, HASPIN, RPS16, ELK1, EFCAB8, UBXN7, LTK, LPCAT1, TEAD3, SF3A2, SAV1, IFITM3, TRIM59, WNT9A, MAPK10, TBC1D10B, UBL5, TBCD, UNCX, PHF2, USP47, ZMIZ1, AP2S1, RPS3, CASC3, PGD, CXCR6, XRN2, TAOK1, NFAT5, H1-5, H3-4, GABBR1, IK, NADK, PSMD6, TNFRSF10D, PCDHA9, NDUFA8, EIF2AK3, CLU, COX5B, PLD2, DLG2, CAPRIN1, CNST, CYLD, DDX39B, TAS2R10, UBE2A, CAPZA1, PPM1G, PRPSAP1, POLR2H, CHSY1, PPARA, NUDCD3, LASP1, USP8, RPP25, FARP1, EEF1E1, SFXN2, RAPGEF2, TRIM27, LRPPRC, XPO1, RPL15, PAPPA, ZKSCAN1, RNASEL, SGTA, SMAD9, CLNS1A, TNFRSF6B, COPZ1, ADCY7, CDKN1B, YWHAH, ITGA3, IL17A, NDE1, ACSL4, FBXO8, USP34, NELFCD, IL38, TRPV2, DLG5, PRSS35, TRMT44, GPR101, RPL11, RXRG, CFAP47, ENG, SIGMAR1, RRM1, SUPT6H, MAPK13, SDF2L1, TRIM26, BUB1B, PTPRM, TUBA4A, SLC20A1, PIK3R2, PAK2, SIN3A, PSMD8, SLC1A3, SULF2, B4GALT2, MALT1, ZNF71, WDR83, RPL35, SNRNP70, TTC34, BAG3, EIF2S2, ANTKMT, ALDOA, FRK, PTDSS1, SF3B4, SDF4, ZFYVE26, PLCD3, RBPJ, PSMA5, DNAJC11, TNFSF9, PBK, SRSF2, TBC1D1, SQSTM1, ATF4, VTA1, SLC7A14, CSF2, USP37, ITGA2B, CCDC42, NCOR1, SF1, FSCN3, SMAD7, WDR37, IVNS1ABP, RND3, RBM5, TRIM16, RPL31, RPS20, MAP2K3, TRERF1, PAK6, UGT2B15, GPX5, RPS17, SIRT3, CAND1, HACD3, CEBPG, UAP1, SF3B6, PRPF8, TBK1, SMPD2, TBL3, TXK, MFAP1, EEF2, RNF150, DOCK5, LHX8, RPS25, ATG13, VEGFB, TXNDC11, STX5, MYO1E, NLGN4X, TNPO1, IL24, RPS12, SLC25A5, HMGN2, LAMA5, PCCB, CCDC74A, PRKAR1A, IRAK1, UBA52, BRD8, PELI1, PRSS8, DLX2, LRP1B, ZNF217, RPL8, OSBPL6, PDK3, COX6A2, RPS24, ATP5PO, SUMO1, APOA1, CTSW, TMTC4, RNF44, CKAP4, OR51T1, CAMK2B, CCDC88C, RABEP1, SRRM2, IGF2BP2, MINDY1, EIF4A3, PRDX3, SRRT, LIN37, EIF3I, GPR146, CENPK, MAPK8, ZNF552, ZBTB2, PPM1B, HPS4, CHRM1, KIF11, NELFB, RPN1, OAS1, RPS27A, TPGS1, MYL6, STX3, TMEM11, IL1A, MEN1, TNPO3, KCNMA1, ZNF512B, CRADD, HLA-B, EPHA4, ADAM11, TBX5, MYEF2, RLN1, DBT, ANP32B, ICAM1, SIK3, EEF1G, PLK4, ACOT2, AKTIP, DIO1, KCNJ11, PPP1R14D, ATP6AP1, CALCOCO2, EED

Column: 41598_2020_68934_MOESM6_ESM.xlsx-Annotation-Input_ID; 41598_2020_68934_MOESM6_ESM.xlsx-Annotation-Gene_Symbol
Caption: 7b provides a graphical representation of the interactions between subclusters. See Supplementary data file **S6**  Supplementary information S6
Genes (62): NAA20, YTHDF2, KTI12, GTPBP1, CARM1, DDX6, ZFR, NPRL3, RTEL1, LCMT1, NUP98, TRIR, SNRNP40, SETD1A, NDST1, ZNF304, FADD, AMD1, NPRL2, ENY2, NUP50, FOXD4L3, RPRD1B, OR5D14, ZBTB35, ARMC5, RFX7, EDC4, CNOT6, TSC1, SRSF11, SMG9, DNTTIP1, STK11, GLE1, RAN, DCP2, RBM10, MOCS3, MYO10, CAAP1, SSU72, ZC3HC1, ZC3H10, GNB1L, LMNB2, KHSRP, UPF2, MAPRE1, EIF3K, EIF3H, SEMA6B, TSC2, NXF1, ANKRD49, NUP42, EIF3L, CSNK2A1, NR2C2AP, NXT1, NRF1, TMEM209
